Source: Rummagene, which extracts columns of genes from supplementary tables. Genes are given as human symbols even where the study used another organism, and not in the table's order.

Genes (10): ALK, BRAF, BRCA2, CCND3, FGF14, FGF3, FGF9, LAMP1, MDM4, TFRC
Column: genes-16-01399.nxml-Table_1-HUMOR-cfDNA_NGS_Liquid_Biopsy; genes-16-01399.nxml-Table_1-Unnamed_5

Genes (7): BRCA2, CHEK2, FANCD2, FGFR4, PMS2, RB1, STK11
Column: genes-16-01399.nxml-Table_2-HUMOR-cfDNA_NGS_Liquid_Biopsy; genes-16-01399.nxml-Table_2-Unnamed_7

Paper: PMC12732515
